Paper: PMC11420662
Source: Rummagene, which extracts columns of genes from supplementary tables. Genes are given as human symbols even where the study used another organism, and not in the table's order.

Column: MBT2-17-e70015-s001.xlsx-Fig_3a_b-Tube_ID
Genes (13): C2, CD80, C12orf57, MAB21L3, C4A, C5, ACKR2, UBA7, C3, DIO2, C6, CENPX, NDUFA2

Column: MBT2-17-e70015-s001.xlsx-Fig_3c_d-Tube_ID
Genes (14): ARHGEF15, C6, F3, F7, BAG6, C4A, PRB3, F5, F8, ATP5PF, F9, F10, F2, C5
